Gene lists read by software from the paper's tables and supplementary files (Rummagene). Names were converted to human gene symbols, whatever the organism studied; row order is not kept.

Genes (484): AAMP, ABCA7, ABCD4, ABHD16A, ABTB1, ACBD5, ACD, ACP2, ACSL4, ACY1, ADA, ADAMTS7, AGPAT3, AGTRAP, ALAD, ALKBH6, ALPK1, ANKRD11, ANKRD13D, ANKRD42, ANKZF1, AP1M1, AP5Z1, ARAP1, ARAP3, ARFRP1, ARHGEF40, ARL16, ARPC1B, ASB8, ATP11A, ATP13A1, ATXN2L, ATXN7L3, AUP1, AUTS2, AZIN2, B4GALNT1, B4GALT3, BCL3, BMP1, BRAT1, BRD1, BRMS1, BTN2A1, BTN2A2, BTN3A1, BTN3A2, C1S, C1orf159, C1orf35, C21orf58, C2CD2L, C4orf36, CACNB3, CAMK2D, CAP1, CAPRIN2, CARD19, CBARP, CCDC107, CCDC150, CCDC88A, CCNJ, CD151, CDC27, CDK10, CDK18, CENPT, CENPV, CEP131, CEP170, CEP170B, CEP97, CERS5, CFAP119, CFAP410, CHD4, CIART, CIITA, CIRBP, CIT, CKLF-CMTM1, CLCN6, CLMB, CLMP, CNOT2, CNTROB, COMMD3, COX11, CPNE1, CPSF7, CSF1, CSK, CTNND1, CTSA, CUX1, CYP2R1, D2HGDH, DAG1, DCAF15, DCTN2, DCXR, DDIT3, DDR1, DDT, DDX11, DDX39B, DDX41, DDX56, DEF8, DENND10, DGKA, DGKZ, DGUOK, DMTN, DNAJB2, DOCK9, DRC4, DRG2, DUS3L, DYNC2H1, DYRK1B, E2F3, E4F1, ECH1, ECHDC2, ECI2, EDF1, EGFL8, EHBP1L1, EI24, EIF2A, EIF2B5, ELMO2, EMC9, EP400, EPB41L3, ERBB2, ERGIC3, ERMARD, FADS3, FAM131B, FAM219B, FBLIM1, FCHSD1, FGFR1, FN1, FOXM1, FTH1, G3BP1, GALT, GCOM1, GFUS, GIT1, GLI2, GLYR1, GMIP, GMPPA, GOLGB1, GORASP1, GPATCH4, GPS2, GSTK1, GTF2H4, GTF2IRD1, GTPBP3, HACL2, HDAC10, HDAC4, HDAC7, HECTD1, HECW2, HLA-A, HM13, HMG20B, HMGN1, HRAS, HSF1, HTD2, IDH3G, IFFO1, IFI27L1, IFT140, IKBKG, ILF3, ILK, INPPL1, INTS11, INTS3, INTU, IRAG2, IRF3, ISOC2, ITFG2, ITGA3, JMJD6, JTB, KANSL3, KDM2B, KDM5C, KIRREL1, KMT2C, KRABD3, KRT15, KRT80, LETM2, LIMD2, LIME1, LIMS2, LLGL1, LMBR1L, LMO7, LRCH4, LRRC41, LYPLAL1, MAN1B1, MAP2K7, MAP4K4, MAP7D1, MAPKBP1, MARK3, MDM4, METTL26, MFSD8, MIB2, MKS1, MLH1, MLLT10, MLST8, MMS19, MOV10, MPDU1, MPPE1, MPV17, MRC2, MRPL55, MSTO1, MTCL1, MTG1, MTMR11, MUC1, MUS81, MYBBP1A, NAGPA, NAP1L4, NAPRT, NAXD, NCAPH, NCKAP5L, NDUFA3, NDUFV1, NECAP1, NELFCD, NEURL4, NLRC5, NR1H3, NR2C2, NSUN5, NUBP2, NUP214, NUP62, NVL, OSBPL7, P2RX4, PABIR2, PAM16, PANK4, PAXX, PBXIP1, PDCD6IP, PER3, PEX1, PFAS, PFDN5, PFKL, PGS1, PHF19, PHF21A, PHF23, PICK1, PIK3CD, PIP5K1A, PITPNM1, PLA2G15, PLCD4, PLD2, PLD3, PLEKHG2, PLEKHG3, PLEKHH3, PLXNB1, PLXND1, PMM1, PNPLA8, POLG, POLK, POLR2E, PORCN, PPIP5K1, PPP4R1, PPWD1, PQBP1, PRDM16, PRPF40B, PRR13, PRUNE1, PSME2, PTK7, PTPRF, PUM1, QTRT1, RAB34, RACK1, RAD51C, RAD9A, RALGAPB, RANBP10, RANGRF, RAPGEF3, RASAL2, RBM23, RBM42, RBM5, RELA, RHBDF1, RHOT2, RMP64, RNASEK, RNF31, RNPEPL1, RPAIN, RPL10A, RPL22L1, RPLP0, RPS6KA4, RPS6KB2, RUSC1, S100A13, SCAF11, SCN5A, SCRN3, SCYL1, SDF4, SEC14L1, SEC24C, SECISBP2, SEH1L, SEPTIN7, SETD5, SF1, SFT2D1, SGCE, SH3PXD2B, SH3TC1, SHISA5, SHKBP1, SIRT6, SIRT7, SKIC2, SLC20A1, SLC25A24, SLC25A39, SLC35A5, SLC35B1, SLC35H1, SLC37A2, SLC38A7, SLC43A3, SLC44A1, SLC44A3, SLC52A2, SLC66A1, SLC8A1, SLC8B1, SLTM, SMPD4, SMTN, SNX5, SPAG7, SPG7, SRGAP2B, ST6GALNAC4, STARD3, STAT6, STIL, STING1, STK11, STK33, STRADA, STRIP1, SUPT20H, SYNE1, SYNGAP1, SYNJ1, TAF1C, TAF6, TASOR, TATDN3, TBC1D7, TCF20, TCF3, TEDC1, THAP7, THY1, TIAL1, TJAP1, TMEM116, TMEM127, TMEM141, TMEM147, TMEM161A, TMEM164, TMEM237, TMEM25, TMEM259, TMEM263, TMEM44, TMEM50B, TMEM63A, TMEM63B, TMEM91, TMEM94, TNPO2, TOE1, TONSL, TOP3B, TPM2, TPP1, TRABD, TRAF4, TREX2, TRIM16, TRIM33, TRIP10, TRIP12, TRIP6, TRIQK, TRMU, TRPC4AP, TSC2, TSLIG1, TTC23, TTC31, TUBGCP6, TXN2, TXNRD2, U2AF1L4, UBE3A, UBXN11, UROD, USP19, USP33, USP36, VARS2, VPS28, WDR13, WDR27, WDR31, WDR45, WDR54, WDR62, WHR1, WWC1, XAB2, YPEL5, ZBTB38, ZDHHC13, ZNF106, ZNF133, ZNF202, ZNF232, ZNF446, ZNF493, ZNF544, ZNF557, ZNF598, ZNF692, ZNF746, ZNF780B, ZNF839, ZNF846, ZNF875, ZUP1
Column: mbc-32-ar4-s005.xlsx-A3SS-geneSymbol
Caption: Click here for additional data file

Genes (304): ABHD16A, ABHD17A, ABTB1, ACAA1, ACD, ADAR, AKAP8L, ALDH3A2, ANKRD52, ANKZF1, AP1G2, AP5Z1, ARAP1, ARFGAP1, ARFGEF1, ARHGAP23, ARHGAP27, ARHGEF11, ARL16, ARRDC1, ATG4D, ATXN2L, BAZ2A, BBS1, BECN1, BIRC2, BRAT1, BTBD19, BTN3A3, C14orf93, C1QTNF6, C1orf159, C21orf58, CARD9, CCDC78, CCNDBP1, CDK10, CDK16, CDK5RAP3, CENPV, CFAP119, CFAP410, CFB, CHD8, CHKB, CHTF18, CIAO3, CIRBP, CIZ1, CLIC3, CLN3, CNNM3, COASY, COL7A1, COMMD3, COMMD4, COPS6, COX4I1, CPSF1, CPSF7, CSTPP1, CTSA, DALRD3, DAP3, DCAF11, DCXR, DDB2, DDX11, DDX39A, DDX3X, DDX41, DDX52, DECR2, DLG5, DNAH11, DNAJB2, DPF1, DPY19L3, DRG2, DXO, DYNC1H1, E4F1, EEF2KMT, EGFL8, EIF2AK4, EIF2B5, EIF4A1, ELOB, EML3, ENDOV, EPB41L2, ERBB2, ERCC2, ETV4, EWSR1, EXOSC10, FAM219B, FAM3A, FAM50A, FASTK, FCSK, FLII, FSCN2, FTSJ1, GADD45B, GALT, GLS2, GMPPA, GMPPB, GORASP1, GPATCH4, GRINA, GRK2, GSDMD, GSTP1, GTF2H4, HADH, HCFC1R1, HDAC6, HGS, HLA-A, HMBS, HMG20B, HNRNPLL, HNRNPM, HTRA2, IDH3B, IDH3G, IFT140, IFT27, IFT88, ILF3, ILK, INO80E, INTS11, IQGAP3, ITGA3, ITGA5, JAG1, JMJD8, KDM2B, KRT15, KRTCAP2, LIMS2, LRRC46, LRRC51, MAF1, MAMDC4, MAN2C1, MAP3K11, MAP4K2, MAP7D1, MARS1, MED12, MIF4GD, MIIP, MINK1, MLST8, MMAB, MOV10, MRNIP, MRPL52, MRPS7, MST1, MTMR1, MTX1, MUS81, NAPA, NAPEPLD, NECAB3, NFE2L1, NKAPD1, NKTR, NLRC5, NMRAL1, NOSIP, NRBP2, NT5C, NUP62, OGFOD2, OGG1, P3H3, PABPC1, PAXX, PDE4DIP, PFKL, PHKG2, PHPT1, PIDD1, PIH1D1, PINK1, PIP5KL1, PKN1, PLCD4, PLEKHG3, PLEKHG5, PLSCR3, PNKP, POLR3C, PPM1F, PPP1R12A, PRMT5, PRPF40B, PRRT3, PSMC3IP, PSME2, PYCR1, PYCR2, QTRT1, RAB15, RAB24, RAB43, RAD52, RAVER1, REC8, RELA, RFC5, RGL2, RHOT2, RIN1, RMC1, RMND5B, RNF123, RNF167, RNF25, RPL10A, RPL13, RPL27, RPLP0, RPS18, RPS2, RPS6KB2, RPS7, SAP30BP, SAT2, SCYL1, SEC14L1, SETD6, SF1, SF3B1, SGSM3, SHFL, SHISA5, SHMT2, SIGMAR1, SIRT2, SIRT6, SKIC2, SLC35A5, SLC38A7, SLC44A1, SLC52A2, SLC9A6, SMARCC2, SMARCE1, SNRNP48, SORBS3, SPDYE5, SPG7, SPHK1, SPSB3, SSR2, SSRP1, STARD3, STAT2, STRIP1, STUB1, STX16, SYTL3, SZT2, TAF15, TAF1C, TAF6, TCF25, TCF3, TECR, TFAP2A, THOC6, TIMELESS, TINF2, TLCD3A, TMEM120A, TMEM259, TMEM33, TMEM91, TNFRSF10B, TNS2, TRA2A, TRIM27, TRIM41, TSEN54, TSPAN4, U2AF1L4, VPS28, VPS33B, WDR24, WDR73, WDR83, YDJC, ZNF226, ZNF692, ZNF7, ZSWIM7, ZWINT
Column: mbc-32-ar4-s005.xlsx-RI-GeneID
Caption: Click here for additional data file

Genes (303): ABHD16A, ABHD17A, ABTB1, ACAA1, ACD, ADAR, AKAP8L, ALDH3A2, ANKRD52, ANKZF1, AP1G2, AP5Z1, ARAP1, ARFGAP1, ARFGEF1, ARHGAP23, ARHGAP27, ARHGEF11, ARL16, ARRDC1, ATG4D, ATXN2L, BAZ2A, BBS1, BECN1, BIRC2, BRAT1, BTBD19, BTN3A3, C14orf93, C1QTNF6, C1orf159, C21orf58, CARD9, CCDC78, CCNDBP1, CDK10, CDK16, CDK5RAP3, CENPV, CFAP119, CFAP410, CFB, CHD8, CHKB, CHTF18, CIAO3, CIRBP, CIZ1, CLIC3, CLN3, CNNM3, COASY, COL7A1, COMMD3, COMMD4, COPS6, COX4I1, CPSF1, CPSF7, CSTPP1, CTSA, DALRD3, DAP3, DCAF11, DCXR, DDB2, DDX11, DDX39A, DDX3X, DDX41, DDX52, DECR2, DLG5, DNAH11, DNAJB2, DPF1, DPY19L3, DRG2, DXO, DYNC1H1, E4F1, EEF2KMT, EGFL8, EIF2AK4, EIF2B5, EIF4A1, ELOB, EML3, ENDOV, EPB41L2, ERBB2, ERCC2, ETV4, EWSR1, EXOSC10, FAM219B, FAM3A, FAM50A, FASTK, FCSK, FLII, FSCN2, FTSJ1, GADD45B, GALT, GLS2, GMPPA, GMPPB, GORASP1, GPATCH4, GRINA, GRK2, GSDMD, GSTP1, GTF2H4, HADH, HCFC1R1, HDAC6, HGS, HLA-A, HMBS, HMG20B, HNRNPLL, HNRNPM, HTRA2, IDH3B, IDH3G, IFT140, IFT27, IFT88, ILF3, ILK, INO80E, INTS11, IQGAP3, ITGA3, ITGA5, JAG1, JMJD8, KDM2B, KRT15, KRTCAP2, LIMS2, LRRC46, LRTOMT, MAF1, MAMDC4, MAN2C1, MAP3K11, MAP4K2, MAP7D1, MED12, MIF4GD, MIIP, MINK1, MLST8, MMAB, MOV10, MRNIP, MRPL52, MRPS7, MST1, MTMR1, MTX1, MUS81, NAPA, NAPEPLD, NECAB3, NFE2L1, NKAPD1, NKTR, NLRC5, NMRAL1, NOSIP, NRBP2, NT5C, NUP62, OGFOD2, OGG1, P3H3, PABPC1, PAXX, PDE4DIP, PFKL, PHKG2, PHPT1, PIDD1, PIH1D1, PINK1, PIP5KL1, PKN1, PLCD4, PLEKHG3, PLEKHG5, PLSCR3, PNKP, POLR3C, PPM1F, PPP1R12A, PRMT5, PRPF40B, PRRT3, PSMC3IP, PSME2, PYCR1, PYCR2, QTRT1, RAB15, RAB24, RAB43, RAD52, RAVER1, REC8, RELA, RFC5, RGL2, RHOT2, RIN1, RMC1, RMND5B, RNF123, RNF167, RNF25, RPL10A, RPL13, RPL27, RPLP0, RPS18, RPS2, RPS6KB2, RPS7, SAP30BP, SAT2, SCYL1, SEC14L1, SETD6, SF1, SF3B1, SGSM3, SHFL, SHISA5, SHMT2, SIGMAR1, SIRT2, SIRT6, SKIC2, SLC35A5, SLC38A7, SLC44A1, SLC52A2, SLC9A6, SMARCC2, SMARCE1, SNRNP48, SORBS3, SPDYE5, SPG7, SPHK1, SPSB3, SSR2, SSRP1, STARD3, STAT2, STRIP1, STUB1, STX16, SYTL3, SZT2, TAF15, TAF1C, TAF6, TCF25, TCF3, TECR, TFAP2A, THOC6, TIMELESS, TINF2, TLCD3A, TMEM120A, TMEM259, TMEM33, TMEM91, TNFRSF10B, TNS2, TRA2A, TRIM27, TRIM41, TSEN54, TSPAN4, U2AF1L4, VPS28, VPS33B, WDR24, WDR73, WDR83, YDJC, ZNF226, ZNF692, ZNF7, ZSWIM7, ZWINT
Column: mbc-32-ar4-s005.xlsx-RI-geneSymbol
Caption: Click here for additional data file

Genes (684): AARS2, ABCB8, ABCB9, ABCD4, ABHD14A-ACY1, ABHD16A, ABLIM3, ACAA1, ACAD8, ACAP3, ACP1, ACTN1, ACTR1B, ACY1, ADA, ADAM15, AFMID, AK2, AKT2, ALG3, ALKBH6, ANAPC2, ANKRD13B, ANKRD52, ANKS3, ANTXR2, ANXA2, AP2M1, AP5Z1, APEH, ARAP1, ARAP3, ARFGAP1, ARFGAP2, ARHGAP1, ARHGEF1, ARHGEF17, ARHGEF2, ARHGEF39, ARHGEF40, ARRB2, ASAP1, ASMTL, ATAD3A, ATF6B, ATG2A, ATG4B, ATP13A2, ATP13A3, ATP8B3, ATXN2L, ATXN7L2, AUP1, AURKB, B4GALT3, BAG6, BAP1, BAX, BCL2L12, BIN1, BLTP2, BMAL2, BOK, BORA, BRAT1, BRMS1, BSCL2, BTN3A2, BUD23, C1orf35, C1orf50, C20orf96, C21orf58, C2CD2L, C2orf76, CAD, CAMKK1, CAMTA2, CANT1, CAPN10, CARD10, CASKIN2, CASZ1, CBY1, CCDC142, CCDC18, CCDC180, CCDC22, CCHCR1, CCNJL, CCNL2, CD44, CD46, CDC25B, CDC25C, CDK10, CDK20, CDK4, CDK5, CDKL3, CELSR1, CELSR3, CENPI, CEP131, CES2, CFAP119, CFAP20DC, CHTF18, CLASRP, CLCN2, CLN3, CLN6, CLSTN3, CMC2, CMTM3, CNN2, CNOT2, COA8, COL13A1, COL27A1, COMMD4, COPE, COPZ2, COQ8B, CPNE2, CPSF7, CPT1C, CREM, CRTC1, CRYZ, CUEDC1, CYBC1, CYRIB, D2HGDH, DAAM2, DAG1, DALRD3, DBNL, DCAF11, DCAF15, DCTD, DDAH2, DDB2, DDO, DDR1, DDX11, DDX46, DDX55, DEDD2, DENND10, DEPDC5, DGKA, DGKZ, DHPS, DHX37, DIS3L2, DLG4, DNASE1, DNMT1, DNPEP, DOCK9, DOT1L, DPCD, DPH2, DPY19L2, DVL1, DYRK1A, ECSIT, EEIG1, EFHC1, EHMT2, EIF2B4, EIF3K, EIF4G1, EIF4G3, ELOVL1, EML2, ENDOV, ENO2, ENOSF1, ENTPD6, ENTREP3, EOGT, EPB41L3, EPHA5, ERAL1, ERBB2, ERCC2, ETHE1, ETV4, EXOC7, EXOG, EZH1, FADS3, FAM193B, FAM3A, FANCA, FANCG, FAP, FBRSL1, FBXL19, FCHSD1, FDXR, FHIP1B, FLNA, FLOT1, FLOT2, FMNL3, FOXRED1, FPGS, FRMD4A, FRMD8, FSD1, FSTL1, FURIN, GCDH, GGA1, GGCX, GGNBP2, GIGYF1, GIPC1, GLIS1, GMIP, GMPPB, GMPR2, GPR108, GPRASP2, GRAMD1A, GRIPAP1, GRK5, GTF2H3, GTF2IRD2B, GTPBP3, GUSB, GYS1, HACE1, HAUS4, HAUS5, HCFC1, HDAC10, HDAC11, HDAC3, HDAC5, HDAC7, HECW2, HHAT, HIRIP3, HMBS, HRAS, HROB, HSD17B14, HSD3B7, HSPBP1, HSPG2, HTRA2, HYOU1, IDH3B, IDH3G, IFFO1, IKBKB, IL17RA, IL17RC, IL18BP, IL6R, IMMP1L, IMPDH2, INF2, INO80, INO80E, INPP5B, INPP5K, INPPL1, INTS11, INTS4, IPO13, IPO4, IQGAP3, IRF3, IRF7, ITFG2, ITGA7, JTB, KAT2A, KATNIP, KCTD20, KDM5C, KHSRP, KIF18B, KIF2C, KIFC3, KLC1, KLHDC3, KMT2D, KRABD3, KRIT1, LAMB2, LAT2, LCTL, LDB3, LGR6, LIG1, LIN7B, LLGL1, LMBR1L, LMF2, LONP1, LOXL1, LRCH4, LRP8, LRRC41, LRRFIP1, LRWD1, LSM14B, LTBP3, LTBP4, LY6G5C, LZTR1, MACROH2A1, MADD, MAN2C1, MAP2K7, MAP3K12, MAPK10, MAPK12, MAPK8IP3, MAPKBP1, MARCHF7, MARK2, MBD1, MBOAT7, MCRS1, MED15, MED16, MEGF6, MEIS3, METTL5, MGAT5B, MIIP, MILR1, MKNK2, MLH3, MLLT6, MLX, MMS19, MOK, MPDU1, MPP3, MPPE1, MPV17, MRC2, MRPL55, MRPS15, MSRB3, MTA1, MTSS2, MUC1, MYEOV, MYG1, MYO18A, MYO19, MYO5C, N4BP2L2, NAGK, NAGPA, NAPA, NAXD, NBPF3, NCKIPSD, NCOR2, NDOR1, NDST1, NFASC, NFATC4, NIPA1, NLRC5, NOC2L, NOP16, NOTCH1, NPR2, NPRL2, NPRL3, NRBP2, NUBP2, NUMA1, NUP85, NVL, OSER1, PABPC1L, PACSIN3, PAFAH2, PAK3, PARPBP, PCBP4, PCIF1, PCMT1, PCNT, PCNX3, PCYT2, PDLIM5, PDLIM7, PES1, PEX16, PGAP3, PHF19, PHF21A, PHKG2, PHLDB1, PIEZO1, PIGT, PIH1D1, PILRB, PITPNM2, PKD1, PKN3, PLCD3, PLCG1, PLD2, PLEC, PLEKHG2, PLEKHH3, PLEKHM2, PLK3, PLOD3, PLXNA3, PLXNB1, PLXNB2, PLXNB3, PMF1-BGLAP, PNKP, PNPO, POC1A, POLD1, POLG, POLL, POLR1C, POLRMT, POMGNT1, POP5, PORCN, PPFIA3, PPIL2, PPIL3, PPP1CA, PPP1R12C, PPP2R2D, PPP2R5B, PRDM5, PRDM8, PRKAG1, PROSER3, PRR5, PTDSS2, PTGES3L-AARSD1, PTK2, PTK7, PTPN23, PTPRB, PWWP3A, PXN, PYCR1, PYROXD2, QRICH2, RAB34, RAB36, RABEP2, RABGGTA, RAD51AP1, RAD51D, RAD54L, RALGPS1, RALY, RANBP3, RAP1B, RAPGEF1, RAPGEF3, RAPGEFL1, RARG, RAVER1, RBM23, RBM42, RELA, RELT, RETSAT, REX1BD, RFX2, RGL1, RING1, RIPK1, RNF123, RNF146, RNF181, RNF38, RNF40, ROBO3, RPAIN, RPAP1, RPS6KB2, RPTOR, RTCA, RTKN, RUSC1, RUVBL2, SAP30BP, SBF1, SCN2A, SCN5A, SCN8A, SCRIB, SDHC, SEC14L2, SEMA3B, SEMA4C, SEMA4F, SETD6, SFXN2, SH2B1, SHARPIN, SHC1, SIGIRR, SIRAL1, SKA3, SLC16A4, SLC25A35, SLC25A39, SLC25A45, SLC2A8, SLC37A2, SLC38A7, SLC39A13, SLC43A1, SLC4A3, SLC52A2, SLC5A6, SMC4, SMIM29, SMIM7, SMPD4, SNAPC4, SORBS3, SP3, SPATA20, SPG7, SPIN1, SPNS1, SPOCD1, SPRYD3, SPSB3, SPTLC1, SRGAP1, SS18, SS18L1, SSR4, ST3GAL4, ST6GALNAC4, STAC3, STAT2, STING1, STK11IP, STK25, STRIP1, SUN1, SUN2, SUPT20H, SURF4, SYMPK, SYNE1, SYVN1, SZT2, TACC1, TAF1C, TANGO2, TAOK2, TARBP2, TARS2, TASP1, TBC1D1, TBC1D15, TBC1D9B, TCF3, TCF7L2, TCOF1, TEAD1, TEAD4, TECR, TEDC1, TELO2, TEP1, TEPSIN, TESK1, TESK2, TEX22, TFPI, TMEM116, TMEM126B, TMEM143, TMEM147, TMEM150A, TMEM161A, TMEM175, TMEM214, TMEM225B, TMEM25, TMEM255B, TMEM63B, TMEM94, TNFRSF10B, TNFSF13, TNNT1, TOMM40L, TPM1, TPP1, TPRA1, TRA2A, TRAF4, TRAF7, TRAIP, TRDMT1, TRIM14, TRIM5, TRIP10, TRIP6, TRMT1, TRMT2B, TRMU, TROAP, TRPM4, TRPT1, TSC2, TSPAN10, TSPAN17, TTLL3, TTYH3, TUBB4B, TXNRD1, TXNRD2, TYK2, U2AF1L4, UAP1L1, UBXN11, ULK1, ULK3, UNK, UNKL, USE1, USF2, USP19, USP20, USP35, USP5, USP53, VPS33B, VPS9D1, VWCE, WASHC1, WDR4, WDR45, WDR62, WDSUB1, XRRA1, YIPF2, YIPF3, YPEL5, YY1AP1, ZBTB17, ZC3H7B, ZCWPW1, ZER1, ZGRF1, ZMIZ1, ZNF121, ZNF133, ZNF195, ZNF23, ZNF274, ZNF385A, ZNF446, ZNF512B, ZNF532, ZNF644, ZNF692, ZNF707, ZNF724, ZNF821, ZSWIM8
Column: mbc-32-ar4-s005.xlsx-MXE-GeneID
Caption: Click here for additional data file

Genes (685): AARS2, ABCB8, ABCB9, ABCD4, ABHD14A-ACY1, ABHD16A, ABLIM3, ACAA1, ACAD8, ACAP3, ACP1, ACTN1, ACTR1B, ACY1, ADA, ADAM15, AFMID, AK2, AKT2, ALG3, ALKBH6, ANAPC2, ANKRD13B, ANKRD52, ANKS3, ANTXR2, ANXA2, AP2M1, AP5Z1, APEH, ARAP1, ARAP3, ARFGAP1, ARFGAP2, ARHGAP1, ARHGEF1, ARHGEF17, ARHGEF2, ARHGEF39, ARHGEF40, ARRB2, ASAP1, ASMTL, ATAD3A, ATF6B, ATG2A, ATG4B, ATP13A2, ATP13A3, ATP8B3, ATXN2L, ATXN7L2, AUP1, AURKB, B4GALT3, BAG6, BAP1, BAX, BCL2L12, BIN1, BLTP2, BMAL2, BOK, BOLA2-SMG1P6, BORA, BORCS8-MEF2B, BRAT1, BRMS1, BSCL2, BTN3A2, BUD23, C1orf35, C1orf50, C20orf96, C21orf58, C2CD2L, C2orf76, CAD, CAMKK1, CAMTA2, CANT1, CAPN10, CARD10, CASKIN2, CASZ1, CBY1, CCDC142, CCDC18, CCDC180, CCDC22, CCHCR1, CCNJL, CCNL2, CD44, CD46, CDC25B, CDC25C, CDK10, CDK20, CDK4, CDK5, CDKL3, CELSR1, CELSR3, CENPI, CEP131, CES2, CFAP119, CFAP20DC, CHTF18, CLASRP, CLCN2, CLN3, CLN6, CLSTN3, CMC2, CMTM3, CNN2, CNOT2, COA8, COL13A1, COL27A1, COMMD4, COPE, COPZ2, COQ8B, CPNE2, CPSF7, CPT1C, CREM, CRTC1, CRYZ, CUEDC1, CYBC1, CYRIB, D2HGDH, DAAM2, DAG1, DALRD3, DBNL, DCAF11, DCAF15, DCTD, DDAH2, DDB2, DDO, DDR1, DDX11, DDX46, DDX55, DEDD2, DENND10, DEPDC5, DGKA, DGKZ, DHPS, DHX37, DIS3L2, DLG4, DNASE1, DNMT1, DNPEP, DOCK9, DOT1L, DPCD, DPH2, DPY19L2, DVL1, DYRK1A, ECSIT, EEIG1, EFHC1, EHMT2, EIF2B4, EIF3K, EIF4G1, EIF4G3, ELOVL1, EML2, ENDOV, ENO2, ENOSF1, ENTPD6, ENTREP3, EOGT, EPB41L3, EPHA5, ERAL1, ERBB2, ERCC2, ETHE1, ETV4, EXOC7, EXOG, EZH1, FADS3, FAM193B, FAM3A, FANCA, FANCG, FAP, FBRSL1, FBXL19, FCHSD1, FDXR, FHIP1B, FLNA, FLOT1, FLOT2, FMNL3, FOXRED1, FPGS, FRMD4A, FRMD8, FSD1, FSTL1, FURIN, GCDH, GGA1, GGCX, GGNBP2, GIGYF1, GIPC1, GLIS1, GMIP, GMPPB, GMPR2, GPR108, GPRASP2, GRAMD1A, GRIPAP1, GRK5, GTF2H3, GTF2IRD2B, GTPBP3, GUSB, GYS1, HACE1, HAUS4, HAUS5, HCFC1, HDAC10, HDAC11, HDAC3, HDAC5, HDAC7, HECW2, HHAT, HIRIP3, HMBS, HRAS, HROB, HSD17B14, HSD3B7, HSPBP1, HSPG2, HTRA2, HYOU1, IDH3B, IDH3G, IFFO1, IKBKB, IL17RA, IL17RC, IL18BP, IL6R, IMMP1L, IMPDH2, INF2, INO80, INO80E, INPP5B, INPP5K, INPPL1, INTS11, INTS4, IPO13, IPO4, IQGAP3, IRF3, IRF7, ITFG2, ITGA7, JTB, KAT2A, KATNIP, KCTD20, KDM5C, KHSRP, KIF18B, KIF2C, KIFC3, KLC1, KLHDC3, KMT2D, KRABD3, KRIT1, LAMB2, LAT2, LCTL, LDB3, LGR6, LIG1, LIN7B, LLGL1, LMBR1L, LMF2, LONP1, LOXL1, LRCH4, LRP8, LRRC41, LRRFIP1, LRWD1, LSM14B, LTBP3, LTBP4, LY6G5C, LZTR1, MACROH2A1, MADD, MAN2C1, MAP2K7, MAP3K12, MAPK10, MAPK12, MAPK8IP3, MAPKBP1, MARCHF7, MARK2, MBD1, MBOAT7, MCRS1, MED15, MED16, MEGF6, MEIS3, METTL5, MGAT5B, MIIP, MILR1, MKNK2, MLH3, MLLT6, MLX, MMS19, MOK, MPDU1, MPP3, MPPE1, MPV17, MRC2, MRPL55, MRPS15, MSRB3, MTA1, MTSS2, MUC1, MYEOV, MYG1, MYO18A, MYO19, MYO5C, N4BP2L2, NAGK, NAGPA, NAPA, NAXD, NBPF3, NCKIPSD, NCOR2, NDOR1, NDST1, NFASC, NFATC4, NIPA1, NLRC5, NOC2L, NOP16, NOTCH1, NPR2, NPRL2, NPRL3, NRBP2, NUBP2, NUMA1, NUP85, NVL, OSER1, PABPC1L, PACSIN3, PAFAH2, PAK3, PARPBP, PCBP4, PCIF1, PCMT1, PCNT, PCNX3, PCYT2, PDLIM5, PDLIM7, PES1, PEX16, PGAP3, PHF19, PHF21A, PHKG2, PHLDB1, PIEZO1, PIGT, PIH1D1, PILRB, PITPNM2, PKD1, PKN3, PLCD3, PLCG1, PLD2, PLEC, PLEKHG2, PLEKHH3, PLEKHM2, PLK3, PLOD3, PLXNA3, PLXNB1, PLXNB2, PLXNB3, PMF1-BGLAP, PNKP, PNPO, POC1A, POLD1, POLG, POLL, POLR1C, POLRMT, POMGNT1, POP5, PORCN, PPFIA3, PPIL2, PPIL3, PPP1CA, PPP1R12C, PPP2R2D, PPP2R5B, PRDM5, PRDM8, PRKAG1, PROSER3, PRR5, PTDSS2, PTGES3L-AARSD1, PTK2, PTK7, PTPN23, PTPRB, PXN, PYCR1, PYROXD2, QRICH2, RAB34, RAB36, RABEP2, RABGGTA, RAD51AP1, RAD51D, RAD54L, RALGPS1, RALY, RANBP3, RAP1B, RAPGEF1, RAPGEF3, RAPGEFL1, RARG, RAVER1, RBM23, RBM42, RELA, RELT, RETSAT, REX1BD, RFX2, RGL1, RING1, RIPK1, RNF123, RNF146, RNF181, RNF38, RNF40, ROBO3, RPAIN, RPAP1, RPS6KB2, RPTOR, RTCA, RTKN, RUSC1, RUVBL2, SAP30BP, SBF1, SCN2A, SCN5A, SCN8A, SCRIB, SDHC, SEC14L2, SEMA3B, SEMA4C, SEMA4F, SETD6, SFXN2, SH2B1, SHARPIN, SHC1, SIGIRR, SIRAL1, SKA3, SLC16A4, SLC25A35, SLC25A39, SLC25A45, SLC2A8, SLC37A2, SLC38A7, SLC39A13, SLC43A1, SLC4A3, SLC52A2, SLC5A6, SMC4, SMIM29, SMIM7, SMPD4, SNAPC4, SORBS3, SP3, SPATA20, SPG7, SPIN1, SPNS1, SPOCD1, SPRYD3, SPSB3, SPTLC1, SRGAP1, SS18, SS18L1, SSR4, ST3GAL4, ST6GALNAC4, STAC3, STAT2, STING1, STK11IP, STK25, STRIP1, SUN1, SUN2, SUPT20H, SURF4, SYMPK, SYNE1, SYVN1, SZT2, TACC1, TAF1C, TANGO2, TAOK2, TARBP2, TARS2, TASP1, TBC1D1, TBC1D15, TBC1D9B, TCF3, TCF7L2, TCOF1, TEAD1, TEAD4, TECR, TEDC1, TELO2, TEP1, TEPSIN, TESK1, TESK2, TEX22, TFPI, TMEM116, TMEM126B, TMEM143, TMEM147, TMEM150A, TMEM161A, TMEM175, TMEM214, TMEM225B, TMEM25, TMEM255B, TMEM63B, TMEM94, TNFRSF10B, TNFSF13, TNNT1, TOMM40L, TPM1, TPP1, TPRA1, TRA2A, TRAF4, TRAF7, TRAIP, TRDMT1, TRIM14, TRIM5, TRIP10, TRIP6, TRMT1, TRMT2B, TRMU, TROAP, TRPM4, TRPT1, TSC2, TSPAN10, TSPAN17, TTLL3, TTYH3, TUBB4B, TXNRD1, TXNRD2, TYK2, U2AF1L4, UAP1L1, UBXN11, ULK1, ULK3, UNK, UNKL, USE1, USF2, USP19, USP20, USP35, USP5, USP53, VPS33B, VPS9D1, VWCE, WASHC1, WDR4, WDR45, WDR62, WDSUB1, XRRA1, YIPF2, YIPF3, YPEL5, YY1AP1, ZBTB17, ZC3H7B, ZCWPW1, ZER1, ZGRF1, ZMIZ1, ZNF121, ZNF133, ZNF195, ZNF23, ZNF274, ZNF385A, ZNF446, ZNF512B, ZNF532, ZNF644, ZNF692, ZNF707, ZNF724, ZNF821, ZSWIM8
Column: mbc-32-ar4-s005.xlsx-MXE-geneSymbol
Caption: Click here for additional data file

Paper: PMC8684746 (part 2 of 2)
